Paper: PMC8819010
Gene lists read by software from the paper's tables and supplementary files (Rummagene). Names were converted to human gene symbols, whatever the organism studied; row order is not kept.

Column: fpsyg-12-790710.nxml--Code
Caption: (5) false concepts hypothesized in intralingual transfer. These causes and domains are outlined in **Table 2**  Causes of typical errorsC1C2C3C4C5C6C7C8C9C10C11C12C13C14
Genes (9): C7 C3 C5 C9 C12orf57 SUPT20H C2 C6 C4A
